Paper: PMC8008085
Gene lists read by software from the paper's tables and supplementary files (Rummagene). Names were converted to human gene symbols, whatever the organism studied; row order is not kept.

Column: Table_9.doc-0-Group_C1_1; Table_9.doc-1-Group_C2_1; Table_9.doc-2-Group_C3_1
Caption: dendritic cells (P < 0.001, r = −0.33) ( Supplementary Figures 7A, B and **Supplementary Table S9**)  Click here for additional data file
Genes (9): HLA-A, IFNG, B2M, TAPBP, TAP2, TAP1, HLA-C, TNF, HLA-B

Column: Table_2.doc-0-The_prognostic_value_of_immune_genes
Caption: P = 0.005, 95% CI, 0.31–0.81 were significant protective factors ( Figure 1A and **Supplementary Table S2**)  Click here for additional data file
Genes (74): CETP, HSPA1L, GDF6, LCN9, LTBP3, PPARA, IL2, DKK1, FABP9, IL24, HLA-DOB, CRHR1, RETN, CCR7, TNFSF11, TGFBR1, FCGR3B, SEMA4F, SH3BP2, NR1D1, TNFRSF13B, TRIM5, FGF23, PPP3CA, RARG, RAF1, TNFRSF17, SEMA6B, AMBN, CLDN4, LCN6, DEFB119, HSP90AB1, CD40LG, HGF, OPRD1, RXFP1, NFYC, INS-IGF2, PSMC1, UBR1, ZC3HAV1, CD3G, VAV2, C5AR1, RLN3, IGF2R, IFNB1, AKT2, PTGFR, AP3B1, IL31RA, RXRA, CMTM4, ELANE, TRIM27, SLC10A2, ICOS, NFKB1, IFNG, UCN2, PLXNA1, CACYBP, MALT1, TGFBR2, IL26, PLXNB2, ANGPT4, AKT1, PTH, LRSAM1, FGF22, ELAVL1, LTA

Column: Table_2.doc-1-The_prognostic_value_of_metabolic_genes
Caption: P = 0.005, 95% CI, 0.31–0.81 were significant protective factors ( Figure 1A and **Supplementary Table S2**)  Click here for additional data file
Genes (97): HS6ST3, B4GALT5, ASL, ALG8, PDIA4, ECI2, PLA2G2D, PGM3, AUH, GPAT3, MGAM, GGCX, ALDH5A1, DNAJB11, ZC3HAV1, PDP1, MGAT5, PRIM1, SUV39H2, ACLY, H6PD, CHKA, ETNPPL, POLD2, ALG12, CA5A, ST6GALNAC6, ATP6V1B2, PDE7B, MTMR14, CALM1, TPMT, ALOX12, PIGS, LPIN3, ST6GALNAC4, GALNT15, GGT7, KYAT1, CTPS2, UST, P4HA3, LTA4H, AZIN2, AMPD1, ALG11, PRDM6, GALNT10, POLR3H, NDST1, BAAT, GLUD1, PDE1C, HMBS, SIRT2, GCH1, MAN2A1, GBGT1, PDE2A, SIRT5, PLA2G12A, PCYT1A, PYGB, GPAT4, UXS1, ENPP7, RDH12, UGT1A6, HS3ST3B1, CD38, MAN1A2, NDUFV2, HPGDS, PRIM2, ACACA, ACSM1, OAZ3, SYNJ2, PC, ADCY9, MVK, DHRS9, TPH1, LIPT2, EZH1, PAICS, CH25H, HIBCH, KMT2B, POLR1A, CPT1A, ITPKC, LPCAT3, UGT2B4, CERK, TH, AGK

Column: Table_5.doc-0-DEGs_analysis_of_C1_with_other_subtypes
Caption: the DEGs among subtypes to explore the biological characteristics of the three subtypes ( **Supplementary Table S5**)  Click here for additional data file
Genes (101): TIMP3, GLIPR1, PDGFRB, BGN, RASGRF2, THBS2, IFFO1, MYO1F, ECM2, MMP2, OLFML2B, GPR68, ZNF366, PIK3R5, ADGRA2, STARD8, ITGA4, GFPT2, MRC1, RAB31, COL1A2, GALNT15, LMOD1, VCAN, STAB1, MMP14, GNG2, ZEB1, COLEC12, COL5A1, CDH11, ARHGAP31, GAB3, ANGPTL2, EMILIN1, PODN, KIF26B, ZNF469, ITGA5, LRP1, COL6A2, CHRD, COL8A1, EHD2, FZD1, SH3PXD2A, VGLL3, LOXL2, FN1, COL1A1, ADAMTS2, F13A1, AEBP1, NLRP3, IL16, COL6A3, DAB2, TGFBI, WDFY4, SFRP4, ADAM12, IRAG1, CNRIP1, CD93, DOCK10, MYH11, GIMAP8, GALNT5, CSF2RB, CSF1R, ADGRE2, SYNE1, SLCO2B1, COL5A2, CRISPLD2, HTR7, FNDC1, ITGA11, LHFPL6, FLI1, CCN4, PRDM8, FBN1, THBD, DOCK2, COL3A1, ZCCHC24, HIC1, ZEB2, PAPSS2, HEG1, NID1, ANTXR2, CHSY3, ANTXR1, ABCA6, ARHGEF6, COL16A1, P4HA3, FRMD6, AOC3

Column: Table_5.doc-1-DEGs_analysis_of_C2_with_other_subtypes
Caption: the DEGs among subtypes to explore the biological characteristics of the three subtypes ( **Supplementary Table S5**)  Click here for additional data file
Genes (100): SH2D1A, IFI6, CXCL9, JCHAIN, CXCL11, CXCL13, CENPW, H1-1, DAPL1, GPR171, NKG7, CD3E, GZMB, DEFB123, MZB1, UBD, PMCH, UTS2, NME1, CLPSL2, SST, CXCL10, PLA2G2D, HLA-DRB1, PYY, GZMH, SIRPG, HLA-DRB5, CXCR3, ATP5ME, S100P, CD52, PSMB9, PCK1, CD38, ISG15, JSRP1, C4BPA, PAGE4, CSAG2, SLAMF7, PYHIN1, CCL17, CR1L, KHDC1L, CCL5, HLA-F, CCL8, IFI27, KIR2DL4, GBP4, COX7A2, AIM2, IFNG, KLRC1, HLA-G, SIT1, MT1M, ICOS, CCL13, DEFB4A, APOC1, IL2, C4orf51, CCL7, LIPM, CD79A, SPINK8, ANXA10, HMHB1, TAC1, CD3D, DIO1, ANKRD22, TNFRSF17, CSAG3, APOBEC3A, TEX48, IFNB1, MT1A, ADAMDEC1, HLA-DQA1, GZMM, STRA8, CD48, STAP1, GZMA, XCL2, SELL, CAGE1, CD2, PPP1R14D, RLN1, SPINK2, GTSF1L, SOHLH2, NCR3, CLEC4E, HLA-DOB, TRAT1

Column: Table_5.doc-2-DEGs_analysis_of_C3_with_other_subtypes
Caption: the DEGs among subtypes to explore the biological characteristics of the three subtypes ( **Supplementary Table S5**)  Click here for additional data file
Genes (100): DPYSL5, HELT, CARMIL3, CUX2, SHH, FGF17, TMEM151B, TMEM221, ASTL, GPR17, CPA1, COL9A3, PHF21B, KIRREL2, ZNF423, GJC2, DNAH11, GCGR, FGF19, HGFAC, MASP1, ANKRD33, DISP3, ITIH2, CTXND1, HNF1A, FBN3, CROCC2, DNAH6, SLC16A12, MYH6, DRC5, KIRREL3, IHH, ATP4B, TMEM72, ANKDD1B, CELF3, CRYGC, SPINK1, SPEF1, SEC14L5, SLC39A5, TDRD12, TNNT2, HHATL, SLC13A4, CRYGB, RSPH10B, ACSL6, HYDIN, UMODL1, CTNNA2, PRLHR, KCNC1, BTBD17, VIL1, PTF1A, CASQ1, CAMKV, COL2A1, SOX3, TMEM132B, SLC26A7, ELAVL3, LRP4, CYYR1, FREM2, SCG3, CACNA2D2, DAW1, MSI1, RCOR2, GNG3, HPSE2, ARID3C, BSN, PRKAG3, CHRNA4, COL20A1, FLRT1, SP5, CNNM1, CYP2W1, CHRND, NPHS1, GDF10, CA14, TUBB2B, CFAP61, BRSK2, GAS2L2, CLVS1, CLDN19, NHERF4, CFAP210, TMEM145, SPTB, LKAAEAR1, CCDC146

Column: Table_3.doc-0-Symbol
Caption: named the immunometabolism gene set, including 97 metabolic genes and 73 immune genes ( **Supplementary Table S3**)  Click here for additional data file
Genes (161): UBR1, IL26, MTMR14, VAV2, ICOS, TNFSF11, PRIM2, GLUD1, FGF23, MVK, SH3BP2, PPP3CA, PPARA, PDE1C, HS6ST3, HMBS, ECI2, CCR7, ACACA, LPCAT3, PC, SEMA4F, POLR1A, LTBP3, GPAT3, PDE2A, CD40LG, INS-IGF2, DKK1, HIBCH, B4GALT5, UGT2B4, LPIN3, NDUFV2, AKT1, ADCY9, ALG11, ASL, GALNT15, RLN3, BAAT, UST, IGF2R, RARG, PTDSS1, CACYBP, AP3B1, ST6GALNAC4, ALDH5A1, ANGPT4, AUH, CD38, PRDM6, SIRT2, TRIM5, NTF4, EZH1, PGM3, RAF1, ALOX12, CTPS2, CHKA, PAICS, OAZ3, CA5A, CD3G, POLR3H, HSPA1L, FABP9, GPAT4, PDP1, GBGT1, SLC10A2, IL2, CRHR1, ALG8, TGFBR2, AKT2, AZIN2, GGCX, MAN1A2, PLA2G12A, CPT1A, GGT7, RXRA, AMBN, NR1D1, CETP, DHRS9, RXFP1, CLDN4, P4HA3, RETN, KMT2B, GCH1, PTGFR, CMTM4, NDST1, PTH, HLA-DOB, UXS1, PCYT1A, DEFB119, TNFRSF13B, CALM1, AGK, MALT1, MAN2A1, PSMC1, TRIM27, ACLY, CERK, ITPKC, ACSM1, MGAM, LRSAM1, FGF22, TH, LTA4H, GALNT10, LTA, PLXNA1, TPMT, PLA2G2D, UCN2, HGSNAT, TNFRSF17, ZC3HAV1, SIRT5, PLXNB2, HGF, IFNB1, TPH1, LCN6, RCE1, DNAJB11, CH25H, HPGDS, HS3ST3B1, ALG12, LIPT2, SYNJ2, PDIA4, H6PD, AMPD1, NFYC, ATP6V1B2, ST6GALNAC6, SUV39H2, ENPP7, IFNG, RDH12, PIGS, MGAT5, PYGB, UGT1A6, PDE7B, KYAT1, ETNPPL, IL24, LCN9

Column: Table_10.doc-0-Gene
Caption: Furthermore, we established a risk signature including 27 genes ( **Supplementary Table S10**)  Click here for additional data file
Genes (27): CERK, CALM1, PYGB, LPCAT3, PGM3, SIRT5, PDP1, TPMT, GPAT4, PSMC1, CLDN4, LPIN3, ECI2, SIRT2, GGCX, GGT7, HLA-DOB, C5AR1, AKT1, PPP3CA, MTMR14, PC, TGFBR1, PCYT1A, GALNT10, DKK1, TRIM27
